Source: Rummagene, which extracts columns of genes from supplementary tables. Genes are given as human symbols even where the study used another organism, and not in the table's order.

Genes (351): ACKR3, ACOT7, ADAMTS4, ADM, ADORA2B, AHNAK2, AK3, AK4, AKAP12, ALDOA, ALDOB, ALDOC, AMPD3, ANGPT1, ANGPTL3, ANGPTL4, ANKRD37, ANKRD9, ANKZF1, ANLN, ANXA2, ARRDC3, ATF3, ATP7A, B3GALT6, B4GALNT2, B4GALT2, BCAN, BCAR1, BCL2, BGN, BHLHE40, BMS1, BNC1, BNIP3, BNIP3L, BRS3, BTG1, BTG2, CA12, CA9, CAD, CASP6, CAV1, CAVIN1, CAVIN3, CCN1, CCN2, CCN5, CCNG1, CCNG2, CDC50B, CDCA4, CDKN1A, CDKN1B, CDKN1C, CDKN3, CHST2, CHST3, CITED2, CNIH4, COL4A5, COL4A6, COL5A1, CORO1C, CP, CSRNP1, CSRP2, CXCL8, CXCR4, CYB5R3, CYP1B1, DAAM1, DCBLD1, DCN, DDIT3, DDIT4, DPM2, DPYSL2, DPYSL4, DSC2, DTNA, DUSP1, EDN2, EFNA1, EFNA3, EGFR, EGLN1, EGLN3, EGR1, EGR2, EGR3, EIF2S1, ENO1, ENO2, ENO3, ERO1A, ERRFI1, ETS1, EXT1, F3, FABP5, FAM117B, FAM13A, FAM162A, FBP1, FLT1, FLVCR2, FOS, FOSB, FOSL1, FOSL2, FOXO3, GAA, GAL, GALK1, GAPDH, GAPDHS, GAS6, GBE1, GCK, GCNT2, GEM, GJA1, GLG1, GLRX, GMFB, GNAI1, GPC1, GPC3, GPC4, GPI, GRHPR, GSS, GULP1, GYS1, HACL2, HAS1, HAUS2, HDLBP, HES2, HEXA, HILPDA, HK1, HK2, HLA-DPB1, HMOX1, HOMER1, HOXB9, HS3ST1, HSPA5, ID1, IDS, IER3, IGFBP1, IGFBP3, IL6, INHA, IRS2, ISG20, ITGA5, ITPR1, JMJD6, JUN, JUNB, KCTD11, KDELR3, KDM3A, KIF5A, KLF10, KLF6, KLF7, KLHL24, KRT17, LALBA, LARGE1, LDHA, LDHC, LDLR, LIF, LOX, LOXL2, LRP1, LRP2BP, LXN, MAFF, MAP3K1, MCL1, MDM2, MIF, MIMS1, MMP9, MNAT1, MRGBP, MRPL14, MRPS17, MT1E, MT2A, MTX1, MVD, MXI1, MYH9, NAGK, NCAN, NDRG1, NDST1, NDST2, NEDD4L, NFIL3, NME1, NOCT, NR3C1, NR4A3, NTMT1, NUDT15, ORAI3, P4HA1, P4HA2, PAM, PCK1, PDGFB, PDK1, PDK3, PDLIM2, PDZD11, PEDS1, PFKFB3, PFKFB4, PFKL, PFKP, PGAM1, PGAM2, PGF, PGK1, PGM1, PGM2, PHKG1, PIM1, PKLR, PKP1, PLAC8, PLAU, PLAUR, PLEKHG3, PLIN2, PLOD1, PNRC1, POFUT4, PPARD, PPARGC1A, PPFIA4, PPM1J, PPP1R15A, PPP1R3C, PPP4R1, PRDX5, PRELID2, PRKCA, PSMA7, PSMB7, PSMD2, PTGFRN, PVR, PYGL, PYGM, RAN, RBPJ, RHOB, RNF24, RNPS1, RORA, RRAGD, RRP1B, RUVBL2, S100A10, S100A3, S100A4, SACK1B, SAP30, SAV1, SCARB1, SDC1, SDC2, SDC3, SDC4, SELE, SELENBP1, SERPINE1, SIAH2, SIK1, SLC16A1, SLC16A3, SLC25A1, SLC2A1, SLC2A14, SLC2A3, SLC2A5, SLC37A4, SLC6A6, SLC6A8, SLCO1B3, SLIRP, SNX24, SOCS3, SOX9, SPAG4, SPTB, SRPX, STBD1, STC1, STC2, SULT2B1, SYDE1, TEAD4, TES, TFAP2C, TGFB1, TGFB3, TGFBI, TGM2, THBS1, THBS4, TIPARP, TKTL1, TMEM45A, TNFAIP3, TNS4, TPBG, TPD52, TPD52L2, TPI1, TPST2, TRAF3, TRAM2, TRMT5, TUBB2A, TUBB6, UCHL1, UGP2, VAPB, VEGFA, VEZT, VHL, VLDLR, WSB1, XPNPEP1, XPO5, ZBTB44, ZFP36, ZNF292, ZNF395
Column: Table_1.xlsx-Sheet1-Table_S1_The_hypoxic_signature_established_in_this_study
Caption: Click here for additional data file

Paper: PMC7714992
